Source: Rummagene, which extracts columns of genes from supplementary tables. Genes are given as human symbols even where the study used another organism, and not in the table's order.

Genes (5): GAPDH, GZMB, MRC1, TNF, VEGFA
Column: jitc-2019-000339.nxml--Target_mRNA
Caption: biosystems, Life, was performed using SYBR green (Takara) and primer pairs as listed in **table 1**  Primers used in this studyHumanGAPDHTNFAARG-1VEGFCD206MouseGZMBiNOS

Paper: PMC7174070
